Paper: PMC10870681
Source: Rummagene, which extracts columns of genes from supplementary tables. Genes are given as human symbols even where the study used another organism, and not in the table's order.

Column: 41232_2024_320_MOESM1_ESM.docx-1-Name
Genes (10): GAD2 GAPDH LMNB1 MNX1 PAX6 POU5F1 PPP1R1B SOX2 SYN1 TH
